Paper: PMC11893130 (part 2 of 2)
Gene lists read by software from the paper's tables and supplementary files (Rummagene). Names were converted to human gene symbols, whatever the organism studied; row order is not kept.

Column: pone.0319049.s001.xlsx-Sheet1-Unnamed_2
Genes (745): FPR3, GNA14, JUNB, BKGD, EPHX2, DAO, TOMM7, FLNA, OAZ1, PRKG1, LAMC1, MYBPH, UGT2B10, TAGLN2, XPNPEP2, COX6B1, SELL, TGFB1, CLIP3, AGMAT, FAM24B, CREBRF, LRRC55, C1R, PLPP3, TTR, ANLN, NUPR2, RERG, FOSB, AGO2, ALDOC, CUBN, FAU, ADH5, SPTBN1, FMO4, PKHD1L1, SLC6A19, NDUFS5, GPR137B, ZNHIT3, SERPINA3, SMCO3, ATP5IF1, PTPRB, PARD3, MNDA, POLR2G, AREG, CSPP1, TAGLN, HSPG2, PTPRC, TNNC1, MAOA, PIPOX, RPL26, PSAT1, RAB11A, MUC13, CYP3A7, AFM, S100A8, SMIM24, SLIT3, TACR3, TIMP1, STIP1, LY96, NPIPB11, SDR42E1, TMEM14A, RPS23, CD248, MACF1, IGFBP1, FBXO21, STK26, CCL11, KL, SPP1, PLK2, KNG1, CXCR1, ZNF185, S100A12, TMEM207, MEF2D, MXRA8, HIGD2A, CDC26, ITGA6, PLGLB2, PDE7B, SLC36A2, LENG8, DSP, FXYD1, ADAMTS5, RAMP3, ALDOB, TMEM233, STXBP1, L3MBTL3, CCNG1, C19orf53, SNAI2, CMTM8, COL4A2, LUM, GBP4, PTPN1, DCDC2, MYOF, JUN, C1QC, WDR49, DNAJB1, SUGCT, PAX8, SMIM20, ITGB6, ACMSD, NDUFS4, SLC35F6, FHL5, CCN2, MFSD6, IFI27, HPGD, NPL, IGF1, EIF3K, ARG2, PVALB, PRKAR2B, KRT19, MMP14, CD2AP, UGT2B7, BHMT, EAF2, TNFRSF12A, AMOTL1, PAH, ANKS4B, ACTN1, GPD1L, RARRES2, SFXN2, TMOD2, ATF3, INSIG2, RAB31, BHMT2, DHRS4L2, CFAP68, GBA3, KLK7, KLK1, KLRB1, KRTAP2-3, TRIM25, LYVE1, HAO2, SVIP, LGALS2, ADGRG1, PFDN5, ATP2A2, NDUFA2, EMP1, SPDYE2, FPR1, NAMPT, CCDC148, SDHD, SRI, APP, WDR83OS, PLP2, EAPP, DOCK5, DEFA1B, VCAM1, GSTA2, KCND3, LAMC2, UBL5, APOH, OAS1, SUCLG1, ASB15, GADD45A, RFTN2, MRLN, AGXT2, KRT18, CRIM1, XPOT, ATP6V1G3, H2BC5, COQ5, ALB, MARCKS, HNF1B, TXN, ABHD10, NMRK1, DDTL, PXMP2, HGD, ATP11A, RNF114, ADAMTS1, CENPF, KCNMB4, ITGB3, H3C2, VASN, NUSAP1, CLDN8, RASGEF1B, ITM2A, NPR3, SMIM26, PTGR1, PLG, SELP, GTF3C1, PCDH17, WNT3, TM4SF18, ZNF844, CEP20, SGIP1, CCL21, HAVCR1, CARD16, CXCL9, FAM20B, CDC50A, SLC6A6, BTG2, MYLIP, ARHGEF3, SRRM2, ZBTB18, C3, TNFRSF21, H3C7, NDUFB6, SEMA6D, BST1, RNF5, REN, ZMYND12, PPP1R3C, CCNA2, CR1, TNFAIP1, ARRDC4, ADIRF, RPS5, TNNI1, NUPR1, HSD17B2, FOXQ1, CALHM4, CRYL1, LSM7, STRADB, NLK, UACA, EZR, OLFM4, GAS2, CETN3, CXCL14, ERRFI1, PRDX5, SIDT2, CTH, AK4, DNAJC12, C5AR1, CCDC91, PNPLA4, LAMTOR4, POM121C, PBLD, ACTN4, CTSV, SLIRP, CHD3, PHB1, RFLNB, ECH1, NID1, PLEKHG1, OCIAD2, HSBP1L1, MGAT5, AGT, HPS5, ARHGAP28, PRRC2A, PSMA2, RGS2, FAM180A, KPNA2, HLA-DRA, MICAL2, TRAPPC6A, ACSM5, SLC12A3, BCAM, UQCR10, LIFR, SEC61B, NGF, MINDY3, A1CF, HSD17B14, MTHFD2, FABP1, DDA1, IFIT2, UQCRHL, FCGR3B, BCL6B, G0S2, NDUFC1, RNF212B, PTGS2, NDUFAF1, UQCRH, SRGAP1, CAT, LTF, PIK3R3, SDHAF3, ATP10A, INPPL1, ART4, GIMAP7, CMC2, APRT, CLYBL, CDON, GAS1, RIDA, PLPPR1, ALOX5AP, CTSC, EVI2B, HCFC1, CXCR2, DDX17, MIOX, RPL13, ZNF124, ECM2, RESF1, SCPEP1, NIT2, CTSS, CIAO2B, ALKBH7, ISX, CRIPT, NECTIN2, TSPYL5, ID1, GTF2H5, TMED3, TYMS, WFDC2, COX11, NDUFB7, ALDH6A1, RPL18, TPCN1, MRPL21, HBB, ATP5MJ, HLA-DOA, MRPL50, FRZB, BICC1, LPCAT2, COL4A1, CORO2B, HINT2, H1-1, CCN1, SEMA4G, PSMB9, PRODH2, TRAM2, NES, COX5B, H2AC8, PDCD1LG2, SEMA7A, EXPH5, KIAA0040, SLC25A26, ABCA1, SLC2A2, UBASH3B, GALM, GIMAP2, AQP2, ZBTB16, PRC1, PFN1, COL8A1, TMEM174, FCGR3A, HK2, DCXR, CYP4F2, VNN2, KDELR3, MRPS21, IER2, HIF1A, ATP8B1, CYP24A1, VSIG4, EGR1, MLXIP, RPS19, HLA-DMA, RSAD2, NPIPB3, KIRREL1, CCDC28A, CLEC2B, BCL2A1, AKR1C3, PDZK1, FMO2, MYCT1, DSC2, TMEM52B, ALDH3A2, TRPC6, NRIP2, TM4SF5, ADAM9, GCNT4, ARHGAP18, CTXN3, RRBP1, DSG2, ECHS1, DPYS, NDRG2, MORN2, PHPT1, PDK4, CDC25B, ATP5PD, HNMT, PREX2, LGI2, SPDYE6, H1-0, GPR27, ZNF483, PXDN, ACTA2, P2RY13, DTX4, STS, HSD17B8, GSTA1, VCAN, B3GALT2, GIPC2, SYTL2, ACAT1, LST1, B4GALT5, BBOX1, C1orf54, EMC6, AKR1A1, RNF152, TPX2, GATM, EHD2, CSRP2, ANG, CHRDL1, ETFA, HLA-DPA1, GSTM3, IDH1, ATP1A1, STK17B, LAPTM4B, NDUFA11, PTGIS, FBLN5, FCER1G, PTGDS, MAFB, TOP2A, SLC34A2, FOS, HBA1, S100A9, STN1, DUSP1, CLDND2, SHISA2, LSM6, GIMAP8, FMNL3, SULF2, BDH2, MAP1B, SLC2A12, PLA1A, TRIB2, PIGR, EIF4A1, NPIPA3, SOST, ADAMTS9, FCN3, ESM1, SCD, ADI1, RPS14, SLC16A9, CRYAA, FAM171B, ZBED11, FN1, UQCR11, FILIP1, C7, PLIN2, GMFG, EHHADH, AS3MT, SELENOK, VNN1, KLF9, RASD1, KGD4, HLA-DRB3, ARRDC2, RANGRF, TNC, TENT5C, CYB5A, H2AC19, NPIPA5, CLC, HSPA5, LOX, JUP, CLIC1, JAKMIP2, DEFB1, HLA-DRB1, SLC16A4, NDUFAB1, CSRNP1, RANBP3L, ACY1, CYP1B1, DIPK2B, NDUFB5, KIF1C, OSMR, SHTN1, DPP6, HPD, SLC16A12, ADH1B, CHD4, ARHGDIB, CLDN10, SERPINA6, NID2, FXYD4, SH3BGRL2, ID4, POLR2I, ASS1, TPMT, CDR2, PEPD, PDE4DIP, INSL4, PMP22, DDN, RPS28, GK, CDK2, MYADM, MT1X, SLC4A11, LAMTOR5, GLYAT, ERVFRD-1, MTSS2, PCMTD2, FPR2, SLC25A33, AEBP1, FABP4, NFIL3, SHMT1, BLVRB, QDPR, PAPPA2, ZFP36, COX8A, ARHGAP23, MTARC2, IFI6, LRRFIP1, C1QL1, CCDC85C, MYOZ2, PTPRQ, ASPA, G6PC1, CORO1C, SAT2, SLC7A7, HES1, TMT1A, LYPLAL1, NR1D1, MTHFS, ATP6V1F, SHC1, SLC25A5, RPS13, PCK1, ACADSB, CASTOR2, GLYATL1, HBA2, CPNE4, PI3, WDR72, ABRACL, IGIP, POLR2A, LRRN4, TNFRSF11B, MRO, IGFBP4, NR4A2, TSPAN7, SMIM8, RABAC1, RBP5, SLK, FBP1, CCND1, DST, ITGA8, PDZK1IP1, OLFML2A, ADH6, USP53, APOM, CFH, MKI67, CLDN1, ADORA1, RNF181, PRDM1, NQO1, CDH6, ARL4C, SMDT1, LSM3, MYO1C, ERAP2, FIGN, HSD11B2, MGP, VEGFA, NPIPB5, PRDX6, PLSCR4, GTF2A2, MBNL3, GNAO1, COX6A1, TMEM244, COX7A1, LPL, KLHDC2, CYP2B6, GSTA3, FMOD, CLEC3B, PDE10A, PRG4, NKG7, TMEM178A, NOX4, FMO1, BPHL, MRPS14, TYROBP, CSTA, BMP2, RIPOR1, HOXB5, CD93, SPATA18, CMIP, FZD7, TMEM256, CLEC4E, KLK6, ANKRD1, PAPPA, CD68, AXL, TRIM54, H2AJ, ADGRF5, ARHGEF26, NPIPA8, ZNF521, ECM1, SERPINE2, GSTA5, EGF, TPM2

Column: pone.0319049.s001.xlsx-Sheet1-Unnamed_3
Genes (56): ETFA, TNFRSF21, GPD1L, CYP4F2, UGT2B10, AKR1C3, NDUFAB1, CYP2B6, IDH1, ACADSB, PSAT1, HSD17B14, CYP3A7, BPHL, ADH5, ALDH3A2, PLIN2, ECHS1, HPGD, VNN1, PCK1, SERPINA6, G0S2, MAOA, CYP24A1, ECH1, PTGR1, SCD, BDH2, SUCLG1, EPHX2, GK, MYLIP, PLPP3, AGXT2, PNPLA4, SDHD, ACAT1, CUBN, INSIG2, GATM, PRDX6, AGT, AKR1A1, ADH6, FMO1, G6PC1, FABP1, UGT2B7, DAO, SHMT1, APOH, EHHADH, ALB, TMT1A, HAO2

Column: pone.0319049.s002.xlsx-Sheet1-Unnamed_1
Genes (11): ACAT1, NDUFAB1, MCC, ETFA, IDH1, ECHS1, SUCLG1, ACADSB, ALDH3A2, BDH2, EHHADH

Column: pone.0319049.s002.xlsx-Sheet1-Unnamed_2
Genes (10): ACADSB, EHHADH, IDH1, ALDH3A2, NDUFAB1, ECHS1, ETFA, PCK1, SUCLG1, ALB

Column: pone.0319049.s002.xlsx-Sheet1-Unnamed_3
Genes (10): EHHADH, ETFA, ECHS1, ALDH3A2, IDH1, ALB, NDUFAB1, EPHX2, ACADSB, SUCLG1

Column: pone.0319049.s002.xlsx-Sheet1-Unnamed_4
Genes (10): ACAT1, EHHADH, ETFA, ECHS1, ALDH3A2, EPHX2, IDH1, ALB, SUCLG1, ACADSB

Column: pone.0319049.s002.xlsx-Sheet1-Unnamed_5
Genes (10): EHHADH, SCD, IDH1, ALB, ECHS1, SUCLG1, PCK1, FABP1, EPHX2, ALDH3A2

Column: pone.0319049.s003.xlsx-Sheet_1-S3_Table_Glomerulus_IOD_Glomerulus_Area
Genes (5): ECHS1, EHHADH, ALDH3A2, IDH1, SUCLG1
